Paper: PMC10837749 (part 2 of 2)
Source: Rummagene, which extracts columns of genes from supplementary tables. Genes are given as human symbols even where the study used another organism, and not in the table's order.

Column: jamanetwopen-e2354433-s002.xls-eTable_9-Ensembl_ID
Genes (79): NUDC, ZBTB10, PFKM, AKAP5, CD83, GPRASP1, RIPOR3, RAB30, TMOD2, MAFF, RAVER2, PEG10, HSPA4, B3GNT7, ZNF331, HSPH1, EZR, NUDT5, DUSP2, DNAJB1, ZDHHC14, FKBP4, HSP90AB1, CXCR4, SERPINH1, STIP1, NSD2, PPP1R16B, HSPD1, TXLNG, H2BC11, HSP90AA1, CHST13, CLEC4A, NR4A3, SETDB1, PATJ, C3orf52, TGIF1, UBR1, HYAL1, MBNL2, CAMK1D, FAAH2, NEK6, PLAGL1, CABLES1, RGS1, ILDR2, EREG, RRM1, NKRF, RFC4, HACD3, TMEM220, JUN, DPEP3, LAYN, SNX9, BAG3, SIRPD, ADAP1, SLC24A1, ECI2, KLHL27, ZNF704, LRP2BP, RIMKLB, SYNM, PDE3B, TSPYL2, PPT1, G0S2, FBXO32, ICAM5, CACYBP, CXCL8, SRD5A3, SARAF

Column: jamanetwopen-e2354433-s002.xls-eTable_10-Ensembl_ID
Genes (9): ZNF331, NKRF, SERPINH1, C3orf52, HACD3, AKAP5, JUN, RAB30, RFC4

Column: jamanetwopen-e2354433-s002.xls-eTable_13-Ensembl_ID
Genes (2038): ARL6IP1, CAV1, GADD45G, ADGRG3, ZBTB25, HPGD, KLHDC10, FAM53C, KCTD7, KLF14, HMBS, EMP1, ABI3, PID1, MZT2B, NOD1, GRK6, TRA2A, QTMAN, KL, WDTC1, SPECC1L, SLC1A3, OPLAH, LAP3, RHOC, ZNF740, DIAPH3, LYRM9, PALS1, AGO4, BLOC1S6, HIGD1A, TIMP1, HPS1, PSME2, IL31RA, CNPPD1, SLC36A1, ADAM9, AGFG1, IGF2, FAM228B, RPAP1, IFT20, MIB2, MAN2B2, TXN, NNT, NAMPT, ST6GALNAC3, GSDMB, MTCL2, XYLT1, BACH2, OSBPL1A, PDZD2, DCAF8, RBM8A, RHBDD2, NMT2, KLHL15, TNPO3, POLQ, TRIM26, COX8A, SPINT1, LPXN, TBCB, NUP98, FZD1, OSBPL6, SCIMP, DTX3L, GPR141, TRIM44, PARP1, LMNA, MAP4K4, DUSP10, IRAG1, RRAS, DEPP1, COX19, NRIP3, FYB1, EPHB4, PAQR7, FUNDC2, TLDC2, ART4, TRIM69, RNF103, PRDX4, BTN3A2, DENND11, KCTD20, PIM1, GZMA, GABARAPL2, STRIP1, HLA-DMB, UQCR11, CCDC146, PRRT3, ZNF737, MGAM, ARL4C, ETFB, CYSLTR2, ZNF746, NKIRAS2, MYO10, GBP1, NABP2, TBC1D14, GARS1, UBXN10, RTL10, ERMN, PSMB7, VAMP8, PLBD1, TXNDC11, TAGAP, RSBN1, IL15, APOL2, CITED2, GIMAP7, IL7R, CD33, CARD16, ZFAND4, SIK2, SMAD7, PLOD2, CHCHD10, INTS9, BLMH, RHBDD3, DHCR7, SKAP1, ZNF831, YPEL4, PSME3IP1, CASP1, MAP2K6, GAL3ST4, IFT122, RLF, NDEL1, CD82, GATA3, LGALS1, ZFP92, DUSP5, RNF187, CALHM6, EXOC6, KIF1B, CDT1, HP, CES4A, GNB2, SYNE2, PXK, VCPKMT, ABL2, GATAD2A, ATP6V1D, CSF1R, EPB41L5, CD63, SLC12A7, BET1L, CDK9, CORO1C, PCBP3, CDK14, UBAP1L, SNX18, BTN2A2, AK7, UNC5A, OAT, LY86, FAM3A, ERAP1, SDE2, C1orf122, ITPKB, SPRING1, IP6K2, PCNX1, FCN1, MTOR, CD59, VCP, RNF141, PPP1CB, ATP9A, RNF19A, ENTPD7, ATG2B, BRAT1, TPPP3, TTC39B, ITPR1, THBD, ADAM19, LAMTOR1, SNRPB, SUFU, SIPA1L3, RAB5A, SMTNL1, JUND, CRTAP, RCC2, NAA50, SLC9A9, ASB8, CHCHD2, SLC37A2, SAR1B, H2AZ2, ABCC4, EPS15, HLA-DMA, RBM14, TTLL12, ABTB1, MMRN2, FAM234B, ALOX5, FOXP4, SARDH, SLAMF7, NAPG, ADISSP, LRRC27, PRRG4, SERPINB1, ARG1, PTK2B, NLRC4, SYNGAP1, SPTB, AKR1A1, CAMSAP2, DNAJC1, PRDM8, ASPHD2, CAMK1, PCSK5, TMEM158, CHPT1, PRDX5, TYSND1, GZMB, BCOR, GYG1, FOSL2, BIN1, TMEM272, KBTBD7, PPP4R1, NRARP, ZNF41, IL5RA, H2AC16, TNFSF8, TBX21, TPPP, RMND5B, SSBP4, ARL4A, EDAR, KPNA4, APOL3, SPINT2, SPOCK1, LIN54, CHIT1, TSPAN17, USP20, TEX264, GATA1, TSPO, HSP90AA1, CUEDC1, DMTN, RHEB, KPNA1, PYCR1, NTAN1, OSER1, NR1H2, CYP26B1, DDX3X, TRIB1, EHMT2, STK11, NUP58, SLC35D4, CCN2, PRKAG1, CRADD, OCEL1, NFATC2, RNF11, PDGFD, GBGT1, HACL2, OAZ1, CA4, CYB5D2, TXNRD1, RHOH, TRRAP, GSTZ1, GPR68, GOLGA1, PPP1R3D, SH3BP5L, ICA1, TRABD2A, UPB1, QRSL1, SLC51A, TTC39C, ACBD6, ZNF394, SLX4, PTP4A3, MPZL3, SPRYD3, SNPH, RAP2B, FGGY, RABGEF1, HSPA1A, RNF10, TMEM14B, KLRF1, SUMO3, SULT1B1, GAPDH, MESD, TNIP1, EREG, TMEM219, TCN1, HLA-DOA, NEDD4, ATP13A3, TTYH2, KATNB1, ALDH1A1, AMFR, CEP250, PIK3C2B, INTS3, PHGDH, CYP4F3, POLH, CARMIL1, KLHDC7B, JMJD6, HPS4, YEATS2, F12, MXD4, RPH3A, RUNX2, HES6, RAB21, E2F1, MYH10, SCARF1, GET3, KDM2B, EVL, YPEL5, FRMD4B, EOMES, DUSP16, HACD1, TBC1D9, PRICKLE1, PRKCA, CXCR3, AMER1, TAB3, NAGPA, SCARB2, TSR3, ZRANB1, WSB1, ITFG2, GBE1, PAN2, MCM2, HSDL2, PKD1L3, FBN1, KIFC3, OTUD5, CST7, RBM3, PNMA1, CHMP1A, FHIP2A, FMNL3, ALOX5AP, SKP1, CD3E, SPAG5, ARHGEF3, NF2, PCDH19, HLA-DRB1, LUC7L2, SPRED1, ABHD5, IL2RB, FUCA2, MCM3, KLRD1, GNRH1, PML, ALAD, DLC1, MYCBP2, DCK, LILRA5, LIPN, EPN2, ZDHHC19, ITGB7, TFE3, GALNT14, TMEM156, TIMM17B, SLC7A1, TFR2, HJURP, PNRC1, DACH1, NHSL1, COX7A2L, SLC38A7, GBP3, TCEANC2, IVNS1ABP, LRRN1, MFAP3, ECHS1, BCL9L, TAB1, APPL2, AHCYL2, CASP8, IL12RB2, WDFY1, FEM1C, SIMC1, PEX6, TTPAL, RAI14, MOV10, KLHL2, PXDN, DYRK3, TNIK, OGA, DSTYK, PPARG, RPS6KA3, FMO5, ENSA, LHFPL5, TIPE1, NR4A2, TMEM204, ERMP1, STRIP2, HMGN4, NUP62, YIPF2, KLF7, EPN1, DUS1L, CYB561D1, PPME1, SLC2A1, TPD52L2, AURKA, OR2T8, TNS2, CPD, UBAC1, ORC1, PTGER4, MAPKAPK2, BTAF1, OVGP1, ABCG1, GSKIP, IRS2, TRPV2, IL1RAP, ARRDC2, QPCT, IDI1, CTNNAL1, FSTL1, PEAK1, VIPR1, PROX2, CSRNP1, EMB, BIRC5, LGALS2, WWC2, CD300LB, FIS1, ILRUN, PDP1, ARHGAP17, MMP2, CNBP, EPOR, CHD3, GTF2I, DHRS13, MICB, NDUFA2, ATG2A, B4GALT3, H2BC17, FAM117A, CCDC47, ITGA4, UIMC1, GAS2L3, GCH1, OLAH, ATP6V0B, TMEM14C, NAPB, ZC3H12D, FBXL13, ZNF451, AVIL, TGFBR3, RGS16, RHOBTB2, RETN, GNA12, CHST12, HRH2, NAA38, MKNK2, MSANTD2, CREG1, MMP1, PBXIP1, BLNK, GLG1, SOWAHD, ZNF490, SPDYE1, PARP10, CD96, G6PC3, SLC25A39, KAT2A, ROMO1, TNFSF12, OTULINL, DNMT1, CYC1, SACK1A, OSBPL9, TTC7A, CCRL2, MCM4, TMOD1, TRIM14, AREG, CDC123, URGCP, NATD1, S100P, LAMTOR5, PLS3, SEMA6B, H2AX, NOG, CETP, DNAH14, SYTL3, S1PR3, ORM1, SLA, KLF2, HAUS4, KIF4A, ARL17A, SVBP, ZNF33B, SIGLEC10, SORT1, BTN3A3, OR2W3, MSL3, FCRL6, GBP2, COPA, C12orf60, SLC25A30, NUP210, EBLN2, ZNF281, DUSP7, TRMT44, YARS1, C6orf120, PLEKHA1, HLA-DQA1, ACO1, H2AC14, MAPK14, COL3A1, FAH, SIGLEC8, IL27RA, CDC42EP3, CLK2, ZNF445, TTC38, GADD45A, H3C7, CHTF18, PLXDC1, CLEC10A, PABIR3, MTERF4, SMYD2, METTL9, ASPH, BEST3, HARBI1, TP53BP2, SRPK1, H2AC25, GCA, ARRB1, UGCG, TRAF7, TFRC, LASP1NB, KLRB1, FUT7, CUL1, UTRN, RBM48, MZB1, OAF, PLK3, VAC14, PAFAH2, AIP, CASP10, EIF4E2, FAM20B, TIMP3, IFI35, SLC2A3, MLEC, MYCL, SNTB1, MVB12A, PI4K2A, CPAMD8, CALCOCO1, HYAL2, SURF4, PDE4A, TAP2, LYSMD2, SAMSN1, SIPA1L1, IGFBP4, ZFAND2B, TG, H2AC8, SPTBN1, SPON2, GBP4, BICDL1, SACK1D, N4BP2L1, ELOB, ALPL, ZNF623, MCF2L2, UBAP1, CAB39, BMF, ANO10, LNPK, KDM3B, CDHR3, ELF3, HOMER2, PHC1, SEPTIN9, MACO1, EPB41L3, CERS6, VPS35, DCAF1, ST6GALNAC4, ERC1, STK39, FBXW2, NFKBIE, LDLRAP1, AZIN1, RAP2A, SNRNP27, TEX2, DNAJB1, HSPB1, IRF1, SSTR3, UST, PIM2, SEPTIN1, KBTBD11, PJA2, ARHGAP24, MROH6, MEI1, AP3S2, CAMKK1, MLLT1, TRPM2, AGTPBP1, SETX, TERF2IP, DCTN2, SLCO4C1, ACVR1B, SPARC, APMAP, TIE1, ARHGEF10L, CD55, OBSCN, PNKD, CORO2B, POLDIP2, HVCN1, BRAF, TNNT3, BATF2, BAK1, SERPING1, HBQ1, H2AC12, RGL4, USP7, MCOLN1, SLC7A6, SP3, FAM117B, DHX32, SMPD3, IBA57, KCNH2, SLC24A1, NRDC, MCTP2, STAC3, SPRED2, NCR1, BCL2A1, SLC27A3, HSPA1B, ADSL, NCAM1, WASHC2C, SOCS3, PFKM, ANXA7, MTMR10, PPM1A, CDADC1, PSMB10, SNRNP35, RLIM, XK, HSP90AB1, SH2D1B, PWWP2A, CHP1, TECTA, CD274, OR52K1, PIP4K2B, DIPK2A, MYBL2, BST2, TMEM119, CDH5, RABAC1, DNAH11, UBASH3A, RAB27A, KIAA0232, ZBTB22, KIFC2, TRAF3IP3, TMEM106A, RBM28, EPSTI1, ALDOA, SLC11A1, TTC9C, ACVR1, CDH26, ZNF234, FSCN1, DPYSL2, ANKRD9, POU2AF1, PPP1R13B, HIP1, SLC15A2, MPRIP, EIF4EBP1, AMIGO1, HBEGF, PTEN, CWF19L1, NECAB3, CD244, MTURN, MAFG, TCOF1, NECAP2, SIDT1, APOL6, ORM2, ST3GAL2, RUFY3, NDUFAF3, ADAMTS3, USP28, SH3PXD2B, CST3, CELSR2, PYHIN1, FLOT2, CYSLTR1, SCML4, DIDO1, B4GALT5, KIF11, RASSF4, BCL11B, RXRA, TDRD9, BMX, WDR11, ETV7, TLE2, NUP153, IKBKE, F5, GPR84, DDIT3, SPHK1, BCAT1, DTHD1, TMBIM1, H2BC13, SAMD4A, SYS1, PEF1, FLOT1, PCMT1, NUDT4, RFXANK, ITSN2, DEXI, TRIM56, HCN2, ANXA3, BECN1, VBP1, FKBP8, GFUS, GK5, MYOM1, CDKN2D, PLP2, CHMP3, PPA2, RIOK3, CBLIF, PDLIM4, ZNF407, PEA15, ARHGAP8, MSLN, H2BC15, IWS1, GPR132, DENND4A, CBR1, MS4A7, MKNK1, NMUR1, PIEZO1, COL6A2, ANKRD55, DRAP1, MIA3, PCYT1A, PAQR8, CACNB4, CD27, FYN, DYNLT5, TBC1D8, FNIP1, ZNF3, CRYBG3, NDRG3, POMK, TMEM120A, TCF20, PFKFB2, TULP4, STX18, PRADC1, GPX4, RAPGEF2, TAOK1, ICAM5, P4HA2, CAVIN1, UFD1, YPEL1, FCRL2, ACSL3, ATP11B, DUSP1, LRRC57, RAB1B, ABLIM1, MARCHF2, PLBD2, UPF3A, SLC35E1, CPVL, CD99L2, CRTC1, H1-2, DNPEP, RUSC1, CASC3, GABBR1, KNL1, ADGRL1, RBM42, ABHD2, PABPC1L, XAF1, MTMR11, PLIN5, VGLL4, SHARPIN, DEDD2, SLC28A3, CREM, PCCA, IL4R, IL1R1, TESPA1, DBH, RFX5, ADAM15, PIP5KL1, P2RY8, FAM110B, RNF145, TAPBPL, VAMP5, ERMAP, ZDHHC3, MTO1, NFATC2IP, AGBL5, AKT2, SLC26A1, RBX1, FAM110A, FAM120C, SMARCB1, DHX57, UVSSA, DAAM2, PAFAH1B2, TADA2B, C13orf46, ESPL1, GPATCH1, ERO1A, BCAP31, AEN, H2BC3, HLA-DRB5, PAOX, SCRN1, GCLC, HDAC1, CKAP4, CUL4A, TUFT1, ARHGEF4, SLC10A3, RUNDC3A, TCAIM, RCOR3, YIPF4, MS4A14, ACP3, PRMT7, SIAH2, LSM4, MFNG, SLC3A2, RPA1, H3-3B, STXBP2, SMIM3, TBC1D4, NELFE, GALNT2, PIGQ, MAML2, PTPN22, RBM6, PYROXD2, H2BC5, DUSP13B, APOO, TMEM150B, NAIP, GCLM, RGS2, USP32, PSAT1, CISH, CHAF1A, TSEN34, GTPBP2, SLC7A11, MYLIP, FAM131A, SERTAD2, RHOU, SPC24, PTGIR, FZR1, H3C10, ARHGEF12, BACE2, ABHD3, SLC16A3, HORMAD1, CXCL10, ABCB10, URB1, ZNF808, LMTK1, BAP1, MFSD1, GJB6, TMEM71, RFLNB, ANXA6, PHF20L1, TPST2, TMEM179B, CLEC4E, TMSB10, FTO, PTGDR2, HLA-DQB1, ERFE, QSOX2, ZNF703, RELB, PHF19, SYAP1, CD177, LPIN1, RTF2, MCM5, SLC16A1, CTSC, FZD5, CHMP1B, KAZN, CARD11, UBR5, REXO5, HMGB2, ATP6AP2, CASTOR2, DOCK10, ZNF512, MITD1, TPM1, FASLG, FCGR2B, CIMAP1B, PEPD, LLGL2, DLST, PRR5L, SIRT3, TM4SF1, VAV2, PPARGC1B, VPS26A, LARS2, GGT7, DCTN3, RCL1, GBP5, FN1, ATP6V0A1, ZNF609, GALNT1, BEST1, FGL2, ELL2, DCAF7, TMEM183A, JOSD1, SESN3, NFATC1, SLC35C1, ARK2C, AGTR1, TAL1, B3GNT5, UTP6, PIM3, BAG4, FAM120A, APOL1, CD40, FCMR, ZNF514, WDR90, COPE, ZNF74, PHC2, CCS, GRK5, UCP2, PTPRO, S100A9, COL4A1, SLC11A2, MTPN, MED13L, IL10RA, CD101, UBQLN1, FAT2, BMP6, DENND6B, CD38, TADA3, CDK18, CEBPD, ZMYM3, COQ4, CEACAM4, CCDC97, PLD4, LRRFIP2, VTI1B, CYB5A, TOMM40, SH3BP5, TMEM260, GPBAR1, APBB2, ZNF600, STOML2, PCYT1B, S100A8, ARF4, GZMH, PLK1, DAXX, NEDD4L, STEAP3, LBR, CPOX, NLRP12, P2RX7, TK1, ESRRA, LMO7, GIMAP8, RBM44, TLR7, DYNLL2, LDHA, COA1, SLC16A6, CCDC85B, PSMG3, RAB10, SNX8, XPO7, IQSEC2, DDX56, UBE2F, KAT2B, RABL2B, KAT14, MYO18B, GRB10, PROS1, NIPAL3, TUBG1, USP40, MAFF, CISD2, RNF125, MEOX1, DIPK1B, LRRC75A, CHERP, NIBAN3, PLIN3, NCOA5, LANCL3, LEPR, LRRN3, ATP6V1C1, PPP1R15A, GNLY, CCDC71L, GGA2, MOSPD3, SMARCAL1, MICOS10, TNS3, KIF3C, NELFCD, TYW5, PLD1, ZNF628, ITPRIPL2, DGLUCY, CR1, RIPOR3, EPHX2, ABHD15, GTPBP1, LFNG, ST6GAL1, CBX1, AHNAK, ASPM, ATP8B1, ENDOD1, CCDC92, RPIA, DAZAP1, SH3GLB2, SLC31A1, FBN2, CORO1B, GYPE, MAMLD1, SLC25A23, AFF3, MPHOSPH8, PLEK2, CCNDBP1, MMP24OS, CUTC, HBM, CHD2, TRABD, IL2RG, PLEKHB2, AUTS2, MAN2A2, STAT1, TMCC2, H1-0, ALDH3A2, DCPS, AP1G2, CRIPT, STK16, ITGAL, RTN3, COQ7, GALM, RNF114, KBTBD6, SLC6A12, TIGIT, SMAD3, BGN, DEGS2, IFRD1, TRIM21, DPYSL3, H4C13, ACER3, HLA-DOB, NHLRC4, GINS1, CLASP1, ADIPOR1, CARD9, PRAG1, AMPD3, PYCR2, ZNF777, AXIN2, HIVEP3, NSUN7, IL1R2, CCDC88C, CLIC3, SRC, ANAPC15, H2AC4, POLR2G, ZFP64, BBX, H2AC20, CIITA, ENO1, ALOX15, OSBPL10, ANKFY1, GIMAP1, TRANK1, CDC20, YIF1B, DPY19L3, GTSE1, ZC3H3, ZDHHC20, NARF, IGF2BP3, MAP3K10, COL8A2, SPTA1, CD180, GPS1, PANK4, SAMHD1, CLEC4D, CHAF1B, MBOAT2, DOK2, ATG13, ESYT1, CDC42, CX3CR1, AKR7A2, GLA, HLX, UBXN6, CACUL1, DCUN1D2, IDH2, ADGRG5, GTPBP3, ERLIN2, CHID1, TPRG1L, COQ2, SLAMF6, SAMD3, ABCA1, MIDN, PLCG1, ETV6, GIMAP4, ZNF254, DAP, MYOF, GRK3, SOS2, TENT5C, TMEM229B, STK17B, CINP, LGR4, FIBP, ERP29, REEP4, TMX4, FKBP9, CYB561, AGAP3, KIF13B, VOPP1, KIF24, VARS1, IPCEF1, PEDS1, SEC13, LTA4H, GOLGA7B, PTTG1, VPS13D, CEP83, IRAK3, NRROS, NMT1, KMT5A, WDFY3, KLHL12, ADGB, UROS, COL4A2, APOBEC3G, PRRC2C, MMP9, FBXO41, FBXO34, CETN2, TP53I11, ATP10D, RUBCNL, IRF8, SMAD6, LETMD1, HLA-DPB1, GPR18, GPSM2, ZNF562, ZFP36L2, SRD5A1, RFTN1, SMYD4, GMFG, LRRN2, ICAM2, FCGBP, ARFGAP3, FAM111A, TLE3, ANP32E, SLC25A3, ZMYM2, MICALL2, KMO, TMCO4, SHROOM1, NDUFB8, TWSG1, EPHB1, DUSP6, HMBOX1, PEX10, PRG3, AKAP8L, SRA1, CALHM2, P2RY14, ALS2CL, LPIN2, MTMR1, MRPL55, PPP3CB, PADI4, SH3GL1, OLFM2, POR, LY9, INO80E, PYGL, RTP4, PHTF1, ADA, TROAP, MACIR, CLSTN1, ABCB1, WDR46, RBBP5, PGD, CYB5R1, MTHFD1L, DYSF, NFIL3, PRKAG2, TMEM167B, HK1, ZKSCAN3, RRP1, SART3, SLC39A8, DNM2, ZFAND6, PGM1, FOXO4, GIMAP2, OSM, GNG10, STOM, BTN3A1, MED25, FAM120AOS, USP9X, CD1C, SLC9A8, IRS1, PER1, NT5DC2, NOL9, GHITM, PPP1R12B, ERLIN1, ZDHHC8, ATF7IP, ZFYVE19, SERINC5, POGZ, TRIM4, KCNE1, KCTD17, PPP1R9B, ULK2, HELB, GUCY1A1, ACTR10, GALNT4, IL18RAP, CDKN1B, CC2D2B, IFI27, RPUSD1, ST3GAL4, ZNF317, PRF1, LCN2, TANGO6, RNF14, IKZF3, CIRBP, HIF1A, RHAG, FAM78A, SELENOI, ZNRF1, PNPLA2, ALDH3B1, LPCAT3, AMIGO2, TIMELESS, FPGS, PDE4D, SYNRG, TMEM245, TOX, SIGIRR, WASF2, ODF2, SLC2A4, SCYL1, TRMT6, PDZD8, ACSS3, ROGDI, TBL1XR1, ENTPD6, PKM, ARSG, PLCB1, LEO1, PFKFB3, NCEH1, CEP41, FANCI, EPHB6, PLEKHA3, CELSR3, NAA80, METRNL, SESN2, KCTD9, TIFA, POFUT4, YJU2, PLB1, OXSR1, PIK3R6, FGFBP2, COPS7B, TOB2, ARID5A, PCED1A, RNASEL, RPTOR, NCOA3, BCL11A, GPR174, LAPTM4B, BTBD2, SLC25A22, NDST1, FCGR3A, MAP3K7CL, RIT1, QSOX1, LIPA, CAMP, BEAN1, ARF5, MSRA, CXXC4, PRSS23, CENPV, TIAM1, TMED8, H2AC13, CIT, CYSTM1, TP53BP1, ASB13, GNAI3, IQSEC1, FBXO30, NPC2, SOAT1, CYB561A3, SLC36A4, OSBPL5, HENMT1, RRP12, CAPN2, LAX1, UBQLN4, TPM4, FBXO21, POLB, DGAT2, HK3, DOK3, ADA2, HEG1, FAM43A, KMT2A, CD160, ZNF862, PCED1B, FCRLA, TMOD2, LRRC42, PGAP2, MYL6, NKD1, IL18R1, ABCC5, CHD7, CTBP2, PPP4R2, ACSL5, UBC, FKBP4, JUNB, CD4, CRELD1, SNX33, HKDC1, KCNC4, LTB4R, PHF7, SEPTIN6, ATP6AP1, IL16, CDKN1C, TEP1, CHMP7, PARL, NOL12, RRAGB, HLA-DRA, TREML2, MGP, PANX1, TAF4, H2BC14, MLF2, CLTC, MRPL23, KLHL6, PNO1, FCAR, PSME4, SERPINE1, SIRPG, BAZ1B, RILP, SLC26A6, WIPI1, SMG9, TP53, MPC2, KRABD4, XPNPEP3, SLC2A9, UPP1, RBM4B, EHD1, MAP1LC3B2, MTCH1, TMEM273, SIPA1L2, ITGAM, IDO1, PRKDC, SERINC1, PARP14, ARL3, CDA, RFTN2, HDAC9, PFDN1, SLFN11, STAT5B, AKAP12, CDK16, EAF1, TREML4, M6PR, SLC9D1, SEPTIN11, RPS6KA4, ELP3, GIMAP6, CCDC30, GABARAPL1, TALDO1, RPRD2, H1-4, AKAP8, WDR62, FGD4, ARID1B, DLG5, SDCBP, ACP2, HNRNPH3, S100A12, SAMD9L, UHMK1, PRDM15, PGK1, H2AC6, ADGRG1, TIGAR, L3MBTL2, PINK1, TAP1, SP140, LGALS3BP, SACK1F, PGS1, PLEKHF1, ZFAT, KCNJ1, DELE1, CXXC5, CCDC141, DHRS7, KLRG1, PREP, LRG1, AP1G1, FRMD3, RMI2, CUX1, MAN1C1, PPP1R26, ZNF2, KIAA1671, FANCD2, EPX, DRAM2, ACSS1, NUCB1, DOHH, MBNL1, STN1, ST3GAL5, DNASE1, R3HDM4, ASCL2, GPCPD1, TMCC3, UBE2M, VAPA, TOX4, ADAP2, MCAM, ISCU, GID8, QDPR, F8, DNAJA3, UBE2Z, DLEC1, MFSD2B, FAM204A, SLC25A40, LOC124903372, DIP2C, MMADHC, GSG1L, DCAF11, PLTP, AKIRIN1, LRP8, PSMB8, ZNF213, CPEB4, GPR27, CNDP2, PCDH9, TMEM268, ATP2C2, TAF3, PFAS, TIPARP, CD40LG, MAP1B, ACTA2, PLAAT4, MTMR3, ZNF619, CASP9, ATG14, KIF2C, TPX2, IGFBP2, ETS2, SOCS7, ZBED2, TNPO2, JAK1, ACSF2, CD37, UBA7, OAS2, GALNT10, OAS1, HMGB3, ATF5, CTDP1, PPP5C, IGFBP7, TPGS2, ANLN, CASP7, H2AJ, CD74, ATG9A, APOBEC3F, GRIN2C, LIMD1, GRAMD1B, S1PR5, SLC26A8, SPIN3, MEF2A, RBM10, CD247, NBEA, MXD3, TUBB4B, CEACAM1, MEN1, CISD3, PDE2A, HEXIM1, EMC4, MUC5B, HELZ, CPT1A, GPR160, MMP14, RELN, XTBD1, DIS3L2, SLC43A1, DNAH17, ZC3H7B, ATPSCKMT, STAM, BTBD19, SENP2, HECA, PLEKHO1, ADARB1, RETREG2, SLC37A3, DUSP2, HSPG2, ZNF792, KHNYN, ABCB6, IFIH1, TCEA2, MCEMP1, MAFK, PHLPP1, VNN1, YLPM1, C2CD2, SGF29, CDC34, DLG4, H2BC4, DEPDC5, RB1CC1, MMP8, UBALD1, CCDC28A, SYT2, RNF146, SLFN5, VWF, SLC2A6, SSNA1, SRGAP3, PDE4DIP, SCN9A, GK3, JCHAIN, CHSY1, HLA-DPA1, THBS1, SLC22A23, FURIN, SLC49A4, RTN1, PEX5, JADE2, HMGA1, DYNC1LI2, HDAC3, PACC1, SLC25A20, SLC66A3, MBNL3, NABP1, INPP5K, PSMB9, G0S2, FAM217B, TMED3, ANKDD1A, MEGF9, CSGALNACT2, PTGDR, GDF15, TNFRSF12A, MERTK, ULK1, TBKBP1, PPP1R3B, SGTB, ZNRD2, WWTR1, WARS1, CCPG1, ACSL1, UBE2L6, C19orf12, POFUT1, ZNF785, TAF15, AQP1, PROK2, GSR, LTBP1, VPS13C, ZNF133, ERN1, AQP9, RBPJ, DDIAS, PYGO2, STAT2, SP140L, EFR3A, ANXA1, SEMA7A, EDN1, GNAQ, IL12RB1, KCTD2, ERAL1, E2F3, FHDC1, SLC4A8, KDM5B, CD86, SLC27A1, B3GNT2, ETF1, FTL
